Gene lists read by software from the paper's tables and supplementary files (Rummagene). Names were converted to human gene symbols, whatever the organism studied; row order is not kept.

Genes (5): GAPDH, KLRK1, SYK, TYROBP, ZAP70
Column: fphar-07-00256.nxml--Mouse_gene
Caption: Table **1**  Forward and reverse primers used in reverse transcription polymerase chain reactionIL-12INF-γNKG2DGAPDHSYKZAP70TNF-αDAP12

Paper: PMC4981750
